Gene lists read by software from the paper's tables and supplementary files (Rummagene). Names were converted to human gene symbols, whatever the organism studied; row order is not kept.

Genes (1517): ABCA1, ABCA4, ABCB11, ABCC12, ABCC3, ABCC4, ABHD12, ABHD2, ABHD4, ABHD5, ABI3BP, ABL1, ABL2, ABLIM1, ABTB2, ACAT2, ACKR3, ACP7, ACSL3, ACSM6, ACTBL2, ACTN4, ACVR2A, ADAM10, ADAM12, ADAM9, ADAMTS14, ADAMTS15, ADAMTS18, ADAMTS3, ADAMTS6, ADAMTS8, ADAMTSL1, ADAMTSL3, ADAMTSL4, ADCY10, ADGRG6, ADORA2B, ADORA3, ADRA1D, ADRB2, ADTRP, AFAP1, AFF2, AFF3, AFG2A, AGAP1, AGK, AGPS, AGR3, AHR, AK2, AK5, AKAP12, AKAP13, AKAP6, AKAP7, AKIP1, AKR1E2, AKT3, ALDH1A1, ALDH3B1, ALDH7A1, ALDH8A1, ALG1L2, ALOX5AP, ALPK2, ALS2, AMIGO2, AMOT, AMOTL1, AMOTL2, AMPD3, ANAPC1, ANGPT2, ANK1, ANK2, ANK3, ANKRD1, ANKRD10, ANKRD13A, ANKRD28, ANKRD33B, ANKRD46, ANKRD55, ANO4, ANXA1, ANXA2, ANXA3, ANXA5, AOPEP, APBB2, APCS, APH1B, APOBEC2, ARB2A, ARFGAP2, ARHGAP12, ARHGAP17, ARHGAP29, ARHGAP31, ARHGEF26, ARHGEF28, ARID1A, ARID1B, ARID3B, ARID5B, ARK2C, ARK2N, ARL4C, ARMC3, ARSJ, ART4, ASAP1, ASAP2, ASB5, ASMT, ASPHD2, ATF1, ATF3, ATOX1, ATP10D, ATP23, ATP2B4, ATP6V0A1, ATP8B1, ATPAF2, ATXN1, ATXN10, ATXN7L1, AVL9, AVPR1A, AZIN1, AZIN2, B4GALT1, BABAM2, BACH2, BAIAP2L1, BAMBI, BANP, BBS10, BBS12, BCAR3, BCAS1, BCKDHB, BCL10, BCL2L1, BCL6, BDH1, BEAN1, BET1, BHLHE41, BICRA, BIRC2, BIRC3, BLK, BMAL1, BMAL2, BMP1, BMP4, BMP7, BMPR1B, BMX, BNC1, BNIP3L, BPGM, BRF2, BST1, BTBD10, BTBD9, BTD, BTF3, BUB1B, C11orf91, C12orf75, C12orf76, C16orf95, C17orf78, C19orf33, C1D, C1QTNF7, C1orf116, C1orf185, C2CD3, C4orf51, C8orf58, CABCOCO1, CABLES1, CADM1, CALD1, CALM2, CALML3, CAMK2D, CAMK2G, CAMTA1, CAP2, CAPN13, CAPZA2, CARD10, CASK, CASS4, CAST, CASZ1, CAV1, CAV2, CAVIN1, CAVIN2, CBLB, CBLL2, CBR4, CC2D2A, CCBE1, CCDC112, CCDC71L, CCDC80, CCDC81, CCDC85C, CCL11, CCL2, CCN1, CCN2, CCN5, CCN6, CCND1, CCNY, CCSER2, CCT8L2, CD180, CD28, CD34, CD36, CD44, CD59, CD9, CDA, CDC42EP3, CDC6, CDCA7, CDCP1, CDH1, CDH13, CDH2, CDH20, CDH4, CDH5, CDHR3, CDIN1, CDK15, CDK6, CDKN3, CDR2, CDV3, CELSR1, CEMIP2, CENPN, CEP112, CEP63, CFAP20DC, CFAP95, CGN, CHD6, CHML, CHN1, CHRNA1, CHRNB3, CIITA, CIMIP1, CITED2, CLASP1, CLDN1, CLDN16, CLDN23, CLDN34, CLEC3B, CLIP2, CLIP4, CLMN, CLSTN1, CLXN, CMIP, CMSS1, CNIH3, CNST, CNTN1, COG7, COL11A1, COL27A1, COL4A1, COL4A2, COL6A3, COL8A1, COLGALT2, COMTD1, COPS8, COQ2, CORO1C, CORO7-PAM16, COTL1, COX7A1, CPA1, CPA4, CPA5, CPED1, CPM, CRADD, CREB1, CRH, CRHBP, CRIM1, CRISPLD2, CRNN, CRPPA, CRTAM, CRYAA, CSF2, CSF2RB, CSNK1A1, CSNK1G3, CTAG1B, CTAGE1, CTHRC1, CTIF, CTLA4, CTNNAL1, CTPS1, CTSL, CTTNBP2NL, CUBN, CUEDC1, CUX1, CXCL6, CXCL8, CYP24A1, CYTH3, DAAM1, DACH1, DACT1, DAGLB, DAP, DCAF5, DCBLD2, DCC, DCDC2, DCLK1, DCLK3, DCP2, DCTD, DDAH1, DDHD1, DDX18, DDX47, DDX52, DDX60L, DEFB115, DENND2A, DENND2B, DENND3, DENND5B, DERA, DGKD, DGKH, DHCR24, DHX15, DIAPH3, DIO2, DIRAS3, DKK1, DKK3, DLG1, DLG5, DLX2, DNAH5, DNAJB6, DNAJC1, DNAJC11, DNAJC6, DNM3, DOCK1, DOCK10, DOCK2, DOCK5, DPF3, DPH6, DPH7, DPYSL2, DRD2, DSEL, DST, DTWD1, DUSP1, DUSP14, DUSP5, DUT, DYNC1H1, EBNA1BP2, ECE1, EDN1, EDN2, EED, EEPD1, EFCAB13, EFHC1, EFNA5, EGFL6, EGFR, EGLN3, EHD4, EHF, EIF2AK1, EIF2AK3, ELAC1, ELAPOR1, ELF3, ELFN2, EMP1, EN1, ENAH, ENC1, ENTPD4, ENTREP2, EPAS1, EPB41L2, EPB41L4B, EPCAM, EPDR1, EPG5, EPHA3, EPHA4, EPN2, EPS15L1, EPS8, ERBB4, ERBIN, ERG28, ERGIC1, ERI3, ERRFI1, ERVFRD-1, ESD, ETAA1, ETS1, EVA1A, EXOSC7, EXOSC9, EXT1, EYA4, F2RL1, F3, FAHD2A, FAM120B, FAM13C, FAM180A, FAM234B, FAM50B, FAM8A1, FAN1, FANK1, FASLG, FAT1, FAT3, FAT4, FBLN1, FBN1, FBXO28, FBXO32, FCHO2, FERD3L, FEZ2, FGF1, FGF13, FGF2, FGFR3, FGGY, FHAD1, FHIP2A, FHL2, FIGN, FILIP1L, FJX1, FKBP1A, FLG, FLNB, FMN1, FNDC9, FNIP2, FOLR3, FOSL2, FOXC1, FOXE1, FOXI1, FOXL1, FOXN3, FOXO3, FRMD4A, FRMD5, FRMD6, FRMPD4, FRYL, FSCN1, FST, FSTL1, FSTL5, FTO, FTSJ1, FUT8, FYN, FZD2, GAB2, GABRP, GAD1, GADD45A, GADD45B, GADL1, GALNT15, GALNT17, GALNT2, GALNT5, GALNT7, GAP43, GARRE1, GASK1B, GATA3, GBA3, GBX2, GDF6, GDNF, GGH, GIT2, GJA1, GJA10, GLIPR2, GLIS3, GLRX, GLS, GNA12, GNAL, GNAT3, GNG12, GOLGA4, GPN1, GPR37L1, GPR87, GRAMD2B, GRB14, GREM1, GRHL3, GRIA1, GRIN2B, GRIP2, GRK3, GSDMC, GSG1, GTF2H5, GTF2IRD1, GUCA2A, GULP1, HAS2, HCN2, HDAC2, HDAC9, HDGFL1, HECTD1, HECW2, HEG1, HERC3, HERPUD2, HEXB, HHAT, HIF1A, HIPK2, HIVEP2, HIVEP3, HLA-DRB5, HMCN1, HMGA2, HMHB1, HMOX2, HNF1B, HNMT, HOATZ, HOXB1, HPS4, HPS5, HS3ST3A1, HSF2BP, HSPA5, HSPG2, HTR1D, HTR2A, HYI, ID3, IFFO2, IFIT2, IFIT3, IFT122, IGF1R, IGFBP1, IGFBP3, IGFL1, IGFL3, IGFL4, IGSF23, IKZF2, IL18, IL21, IL6R, IL7R, INPP4B, INPP5A, INSIG2, INSYN2B, INTS14, IPMK, IQCJ-SCHIP1, IQGAP2, IRAK1BP1, IRF1, IRF2BP2, IRS1, IRS2, IRS4, IRX3, ITGA3, ITGA6, ITGB1, ITGB2, ITGB5, ITGB6, ITGB8, ITGBL1, ITPR2, ITSN1, JADE1, JAG1, JAK1, JARID2, JCAD, JMJD4, JPH2, JUN, KANK1, KANK4, KAT14, KATNAL1, KCMF1, KCNA4, KCNE4, KCNH1, KCNH7, KCNIP1, KCNIP3, KCNIP4, KCNJ12, KCNJ16, KCNJ2, KCNJ6, KCNMA1, KCNMB3, KCNMB4, KCNQ5, KCNS1, KCNU1, KCTD4, KDM4C, KIAA1549L, KIAA1755, KIAA1958, KIF13A, KIF13B, KIF25, KIF3C, KIF6, KLF5, KLF6, KLF7, KLHL38, KLHL5, KRABD4, KRR1, KRT18, KRT7, KRT78, KRT8, KRT80, KRT86, KRTAP2-1, KRTAP2-3, KSR1, KTN1, LACTB, LAMA3, LAMB1, LAMC2, LAPTM4A, LATS2, LAYN, LBH, LDLRAD3, LEPR, LEPROT, LETM2, LGALSL, LGR4, LHCGR, LHFPL1, LHFPL6, LHX2, LIF, LIMA1, LIMD1, LIMS1, LIPA, LIPC, LIPH, LLPH, LMNTD1, LMO7, LOC124900467, LOC728392, LOX, LOXL4, LPCAT2, LPP, LRATD2, LRMDA, LRRC17, LRRC4C, LRRC69, LRRC75A, LRRC8D, LRRFIP2, LRSAM1, LRTM1, LSM3, LTBP2, LUM, LY6K, LYRM1, LYST, LYZL1, MACC1, MACF1, MAD1L1, MAEA, MAGEB17, MAGOHB, MALT1, MAMDC2, MAN2A1, MAP2, MAP2K6, MAP3K1, MAP3K14, MAP3K7CL, MAP4K4, MAPK4, MAPK8, MAPRE2, MARCHF10, MARCHF4, MARCKS, MAST2, MB, MB21D2, MBL2, MBNL2, MBP, MCC, ME3, MEAK7, MED15, MED30, MEDAG, MEF2C, MET, METTL15, METTL27, METTL8, MFAP5, MFGE8, MFHAS1, MFSD2A, MFSD2B, MGAT5B, MGLL, MICAL2, MICAL3, MICALL1, MID1, MIMS1, MKKS, MKLN1, MLLT3, MLPH, MMADHC, MMP10, MMP13, MMP20, MMP7, MN1, MNAT1, MOCS3, MOGAT1, MOK, MPRIP, MRPL33, MRPL46, MRPS23, MRPS25, MRTFA, MSRB3, MTCL1, MTHFD1L, MTHFD2L, MTMR1, MTMR3, MTSS2, MTX3, MYEOV, MYF6, MYH9, MYL12A, MYL2, MYLK, MYO16, MYO18B, MYOF, MYOM3, MYPN, NAA20, NABP1, NALCN, NARS2, NAT10, NAV2, NAV3, NCAM1, NCOR2, NDFIP1, NDST1, NDUFA12, NDUFV2, NEDD4L, NEDD9, NEK6, NEK7, NENF, NEURL1, NF1, NF2, NFATC2, NFIB, NGF, NIBAN2, NID1, NID2, NINJ2, NKIRAS1, NKX2-6, NKX6-3, NLN, NMBR, NMNAT2, NMRAL1, NMT2, NNMT, NOCT, NOG, NOL10, NOTCH2, NOTCH2NLA, NPAS3, NR3C1, NR3C2, NRCAM, NRDC, NREP, NRG3, NRIP1, NRP1, NRP2, NRXN3, NSFL1C, NSMAF, NT5C1B, NT5E, NTM, NTN4, NTRK2, NUAK1, NUAK2, NUB1, NUBPL, NUDT12, NUP210, NUP93, NXN, NXNL2, ODC1, OPTC, OR2S2, ORMDL3, OSBP2, OSBPL3, OSBPL9, OSTF1, OTUD3, OXTR, P2RX4, P2RX7, P3H2, PACRG, PACSIN2, PADI1, PADI2, PALLD, PALMD, PANK1, PANK3, PAPPA, PARD3, PARD3B, PARD6B, PAX8, PBRM1, PCDH18, PCNX1, PCSK1, PCSK5, PDCD1LG2, PDE1C, PDE3A, PDE4B, PDE4DIP, PDE7B, PDE9A, PDGFB, PDGFC, PDLIM1, PDLIM2, PDP1, PDZK1, PEAK1, PEX14, PFDN1, PFKP, PGRMC2, PGS1, PHACTR1, PHF20, PHKB, PHLDA1, PHLDB2, PHLPP1, PICALM, PIGC, PIK3CG, PIM1, PINK1, PIP4K2A, PITPNM3, PITRM1, PKD2, PKIG, PKN2, PLAC1, PLAU, PLB1, PLCB4, PLCXD2, PLD1, PLD5, PLEKHA2, PLEKHG1, PLEKHG5, PLEKHG6, PLEKHG7, PLET1, PLK2, PLOD2, PLSCR5, PLXNA2, PLXNC1, PMAIP1, PML, PMS1, PNMA2, POLR2B, POLR3B, PON1, POSTN, POU3F2, POU4F3, POU5F1B, PPARGC1A, PPFIA2, PPL, PPP1R12A, PPP1R15B, PPP1R17, PPP1R3B, PPP1R3C, PPP1R3G, PPP2R2D, PPP4R1, PRAG1, PRDM1, PREP, PREX1, PRICKLE1, PRICKLE2, PRIM2, PRKAG2, PRKCA, PRKCE, PRKCH, PRMT8, PROM1, PRPF18, PRPS2, PRR16, PRR5L, PRSS23, PRSS38, PRUNE2, PSAP, PSAT1, PSD3, PSEN2, PSG1, PSG2, PSG3, PSG5, PSG9, PSMB2, PSMD3, PSMG4, PTBP2, PTCD2, PTCD3, PTDSS1, PTHLH, PTK2, PTPN1, PTPN14, PTPRB, PTPRC, PTPRE, PTPRG, PTPRJ, PTPRK, PTRH2, PTTG1IP, PUM3, PXDC1, PXN, QKI, QPCT, QTMAN, RAB10, RAB11FIP1, RAB30, RAD18, RAD23B, RAD51B, RAI14, RANBP3L, RAP1A, RAP1B, RAPGEF1, RAPGEF4, RARA, RARB, RASAL2, RASSF10, RASSF6, RASSF8, RBBP6, RBBP8, RBFOX2, RBM20, RBMS3, RBPJ, RCAN1, RERE, REV1, RFK, RFPL4B, RGMB, RGS1, RGS12, RGS4, RGS9, RHOBTB1, RHOBTB3, RHOJ, RIC1, RIMKLB, RIMS1, RIN2, RIPOR2, RIPOR3, RMDN2, RMND1, RMP64, RND3, RNF11, RNF145, RNF181, RNF185, RNF19B, RNF216, ROPN1L, RP9, RPEL1, RPL22L1, RPL26, RPRD1B, RPS14, RPS29, RPS6KA3, RRAS, RRAS2, RTKN2, RUMY4, RUNX1, RUNX1T1, RUNX2, RUSC2, RYBP, RYR3, S100A10, S100G, SAE1, SAMD4A, SAMD9, SATB2, SBF2, SCD5, SCGB1A1, SCHIP1, SCIN, SCNN1B, SDC2, SEC14L1, SEC16B, SEC22B, SEL1L3, SEMA3A, SEMA3B, SEMA3C, SEMA3D, SEMA3F, SEMA5A, SEMA7A, SEPTIN11, SERP2, SERPINE1, SERTAD2, SERTAD4, SETBP1, SEZ6L, SFRP1, SFRP4, SFXN5, SGK1, SGMS1, SGMS2, SGO1, SH2D4A, SH3BP4, SH3BP5L, SH3RF1, SH3RF2, SH3TC2, SHB, SHISA9, SHROOM3, SIAH3, SIPA1L2, SKAP1, SKP2, SLA, SLAIN2, SLC12A8, SLC16A12, SLC1A3, SLC1A4, SLC20A2, SLC22A23, SLC22A5, SLC25A18, SLC25A37, SLC25A51, SLC26A7, SLC2A12, SLC2A14, SLC2A2, SLC2A3, SLC2A8, SLC35D4, SLC35F6, SLC38A11, SLC38A2, SLC38A4, SLC44A1, SLC44A3, SLC45A1, SLC4A7, SLC6A20, SLC7A14, SLC7A5, SLC8A1, SLIT2, SLIT3, SLITRK6, SLX9, SMAD2, SMAD3, SMAD6, SMAD7, SMNDC1, SMOC2, SMS, SMURF2, SMYD2, SNTB1, SNTG1, SNTN, SNU13, SNX18, SNX19, SNX25, SOCS3, SORBS2, SORBS3, SOX9, SP3, SPAAR, SPATA31D1, SPATA46, SPATA9, SPCS3, SPDL1, SPEN, SPIDR, SPIN4, SPINT2, SPMIP2, SPMIP3, SPP2, SPRY2, SPRY4, SPTBN1, SPTBN5, SRBD1, SREK1, SRFBP1, SRGAP1, SRGAP2, SRGAP2C, SSBP2, SSH1, SSUH2, ST3GAL1, ST3GAL4, ST3GAL5, ST8SIA6, STAB2, STAC2, STAG1, STARD13, STAT4, STAT5A, STAU2, STC1, STK10, STK17A, STK31, STK32A, STK32B, STK4, STMP1, STOML1, STPG4, STXBP6, SUCLG2, SUGCT, SULF2, SULT1C4, SUPT7L, SUSD2, SVIL, SYN3, SYNC, SYNDIG1, SYNPO, SYNPO2, SYT1, SYTL2, TANC1, TARBP1, TARS3, TBC1D14, TBC1D2, TBC1D22A, TBC1D23, TBC1D4, TBC1D8, TBCE, TBX18, TCEA1, TCF4, TCF7L2, TCIM, TCP11L2, TEAD1, TECPR1, TEK, TENM2, TENM3, TENT5A, TES, TEX2, TEX48, TFAP2C, TFEC, TGFBR2, TGM2, TGM4, THAP2, THBS1, THG1L, THRB, THSD4, TIAM2, TIGD6, TIMCC, TIPARP, TJP2, TK2, TLE1, TLE4, TLN2, TLR4, TM4SF1, TM4SF18, TM4SF4, TMC1, TMCC1, TMCO4, TMEFF2, TMEM123, TMEM14B, TMEM158, TMEM170B, TMEM174, TMEM178A, TMEM207, TMEM212, TMEM217, TMEM252, TMEM270, TMEM52B, TMEM87B, TMEM91, TMOD3, TMPRSS11B, TMPRSS5, TMX3, TNC, TNFAIP3, TNFSF18, TNFSF4, TNFSF8, TNIK, TNIP1, TNP1, TNRC6A, TNRC6B, TNS3, TNS4, TOM1L2, TOX, TP63, TPCN2, TPM1, TPPP, TPTE, TRAF6, TRAK1, TRAK2, TRAM2, TRDMT1, TRIB1, TRIB2, TRIL, TRIM16, TRIM25, TRIM33, TRIM37, TRIM42, TRIM43, TRIM45, TRIM55, TRIM56, TRIM9, TRIO, TRNP1, TSC22D2, TSEN15, TSEN2, TSHB, TSHZ2, TSN, TSPAN2, TSPAN8, TSPAN9, TTC32, TTC7A, TUBB6, TUFT1, TXK, TXNRD1, TXNRD2, UACA, UAP1, UBASH3B, UBE2E1, UBE2J2, UBE3D, UBL3, UBR4, UGP2, ULK4, UMODL1, UNC5C, UNC5CL, UPK2, UPP1, UQCC1, UQCRHL, USP25, USP39, USP40, UTRN, VAMP5, VANGL1, VCL, VGLL3, VGLL4, VIM, VIT, VMP1, VNN2, VOPP1, VPS28, VPS53, VSIR, VSTM2L, VWA8, VWF, VXN, WDFY2, WDR75, WFDC3, WFS1, WIPF2, WNT2B, WNT5A, WWC1, WWC2, XCL2, XIRP2, XPA, XPO6, ZBED1, ZBED11, ZBED2, ZBTB17, ZBTB18, ZBTB20, ZBTB38, ZBTB5, ZCCHC14, ZFAND5, ZFP36L1, ZFP36L2, ZFP64, ZG16B, ZHX2, ZMAT4, ZMIZ1, ZMYND8, ZNF148, ZNF25, ZNF365, ZNF366, ZNF431, ZNF438, ZNF462, ZNF469, ZNF474, ZNF475, ZNF488, ZNF507, ZNF516, ZNF582, ZNF608, ZNF658, ZNF699, ZNF716, ZNF717, ZNF792, ZNF92, ZP3, ZSWIM6
Column: supp_gad.338681.120_Supplemental_Table_S3.xlsx-S3F_Peaks_YAP1FAM118B_HA-Unnamed_14
Caption: Supplemental Material

Genes (1437): AAMP, ABCA1, ABCB8, ABCB9, ABCC4, ABHD2, ABL1, ABR, ACAP2, ACBD5, ACIN1, ACOT7, ACOX1, ACOXL, ACSM6, ACSS1, ACTMAP, ACTN4, ADAM12, ADAM19, ADAMTS14, ADAMTSL1, ADCK1, ADCY2, ADGRG1, ADGRL2, ADGRV1, ADHFE1, ADISSP, ADK, ADM, AFAP1, AFF4, AFG3L2, AGA, AGAP1, AGO2, AHCYL2, AHNAK2, AKAP8L, AKIRIN2, AKNAD1, ALDH6A1, ALDH8A1, ALDOA, ALK, ALKBH3, ALKBH5, ALS2, AMER3, AMIGO3, AMZ1, AMZ2, ANAPC1, ANAPC16, ANAPC4, ANGPTL2, ANK1, ANK2, ANKDD1A, ANKFY1, ANKHD1-EIF4EBP3, ANKRD10, ANKRD11, ANKRD13A, ANKRD17, ANKRD44, ANKRD46, ANKRD53, ANKRD55, ANXA2, ANXA5, AOPEP, AP2S1, AP3D1, AP3M2, AP3S1, APBB3, APEX1, APP, ARFGEF2, ARHGAP42, ARHGEF10L, ARHGEF26, ARHGEF7, ARID1A, ARID1B, ARL16, ARL4C, ARL5B, ARL6IP5, ARMH1, ARMH4, ARPC5, ARSI, ARTN, ASAH1, ASB1, ASMT, ASPSCR1, ATF2, ATF4, ATG4B, ATM, ATOH8, ATOX1, ATP1A1, ATP5MC1, ATP5PD, ATP6V0E1, ATP6V1A, ATP6V1B2, ATP6V1D, ATP9A, ATP9B, ATPAF2, ATXN1, ATXN10, ATXN2L, ATXN7L1, AUTS2, AVPI1, AZIN1, AZIN2, B3GALNT2, B3GALT1, B9D1, BACH2, BAG3, BAHCC1, BAIAP2, BAK1, BARD1, BASP1, BATF3, BBS9, BCAR1, BCAR3, BCL10, BCL2L13, BCL6, BCL9L, BCR, BDH1, BEGAIN, BFAR, BHLHE40, BICDL1, BLOC1S3, BLOC1S6, BMAL1, BMERB1, BNC2, BNIP3L, BOD1, BRI3, BRINP2, BRPF1, BSDC1, BTBD19, BTG1, C10orf143, C11orf68, C12orf75, C15orf62, C21orf91, C4orf46, CACFD1, CACNA1A, CACUL1, CACYBP, CALR, CAMK2D, CAMK2N1, CAMLG, CAMTA1, CAND1, CANX, CAPN2, CAPZA2, CAPZB, CARD10, CARD19, CARD8, CARHSP1, CASP9, CASQ2, CAST, CATSPERD, CAV2, CBFA2T2, CBFB, CBR4, CBX5, CCDC107, CCDC112, CCDC12, CCDC81, CCDC88B, CCDC9, CCDC97, CCK, CCNG2, CCNY, CD164, CD44, CD9, CDC25C, CDC42BPA, CDC42EP4, CDC5L, CDCA4, CDCA7, CDH8, CDK16, CDK17, CDK2AP2, CDK4, CDK6, CDKAL1, CDKL2, CDKN2AIP, CDKN2B, CDV3, CELF1, CELF6, CELSR3, CENPF, CENPM, CENPN, CENPP, CEP192, CEP250, CEP295NL, CERS5, CFAP20DC, CHD9, CHMP1B, CHRM3, CHST3, CIART, CIITA, CIMIP1, CIPC, CISD2, CKS2, CLASP2, CLCF1, CLCN6, CLHC1, CLIC4, CLIP1, CLIP2, CLN3, CLN6, CLRN2, CLTA, CLTC, CMC2, CNGA3, CNIH3, CNNM2, CNOT1, CNOT3, CNOT8, CNPPD1, CNPY2, CNST, CNTNAP2, COA6, COL17A1, COL4A1, COLGALT2, COMMD8, COPE, COPS7A, COPS8, COQ10B, COQ7, COQ8B, CORO1C, COTL1, COX14, COX20, COX6C, COX7A2, COX7A2L, CPA6, CPEB2, CPEB4, CPNE7, CRADD, CREB5, CREBL2, CRHBP, CRIM1, CRISPLD2, CROCC, CRY1, CSF1R, CSNK1D, CSNK1G1, CSNK1G3, CTCF, CTDNEP1, CTDP1, CTNNA1, CTNND1, CTNS, CUBN, CXXC5, CYB5D1, CYC1, CYP20A1, CYSTM1, CYTH2, DAD1, DAZAP1, DBP, DCAF1, DCAF13, DCP2, DCTN4, DDIT3, DDIT4, DDR2, DDX20, DDX39A, DDX3X, DDX42, DDX5, DENND11, DENND2A, DESI2, DGAT2L6, DGLUCY, DHODH, DHRS12, DHX35, DIAPH1, DIAPH3, DIP2C, DIPK2A, DKK1, DKK3, DLG1, DLG2, DLG5, DNAJB1, DNAJB12, DNAJC13, DNM2, DNM3, DOCK5, DOT1L, DPP3, DRAXIN, DRC9, DST, DUS3L, DUSP4, DUSP5, DYNC1H1, DYNC2LI1, DYRK1A, E2F3, EAPP, ECHDC1, ECT2, EDN2, EEA1, EEF1A1, EEF2K, EEF2KMT, EEPD1, EFCAB10, EGFR, EGLN2, EGR1, EGR2, EHD1, EIF2AK3, EIF3B, EIF4A3, EIF4B, EIF5A, ELK1, ELP2, ELP6, EMILIN2, EMP1, EN1, ENC1, ENKUR, ENOPH1, ENSA, EP400, EPHX4, EPN2, EPS15L1, ERCC1, ERF, ERGIC1, ERI3, ERP29, ERRFI1, ESD, ESRP2, ESRRA, ETF1, ETV5, EWSR1, EXOC5, F2RL1, FAABTP, FAAP100, FABP6, FAM124B, FAM168A, FAM174C, FAM229A, FAM76A, FAM76B, FAM86B1, FANK1, FASLG, FASTKD2, FAT3, FBRS, FBXL12, FBXL13, FBXO24, FBXO31, FBXO32, FBXO46, FDXR, FEM1A, FER, FERRY3, FGFBP3, FGFR2, FIBCD1, FIGN, FIZ1, FLCN, FLYWCH1, FMN1, FNBP4, FNDC3B, FOS, FOSB, FOSL2, FOXK1, FREM2, FRMD4A, FRMD5, FSTL3, FSTL4, FTCD, FTH1, GAB2, GABARAPL1, GABRG3, GADD45A, GADD45B, GADL1, GALNT15, GALNT2, GALNT6, GALNT7, GAP43, GARRE1, GASK1B, GATA3, GATAD2A, GATAD2B, GATB, GCSH, GDF15, GEM, GET3, GFRA1, GJA10, GJA3, GJC1, GLA, GLB1, GLI2, GLRX, GLUD1, GMDS, GMPR, GNAI2, GNAL, GNB2, GNGT2, GNL2, GOLGA7B, GOLM1, GPAA1, GPC1, GPHN, GPIHBP1, GPN1, GPR137, GPR31, GPR52, GPR84, GPRC5B, GRAP, GRAPL, GRIA1, GRIK2, GRIN2B, GSDME, GSK3B, GTF2A1, GTF2IRD1, GTPBP1, GTPBP2, H2AC8, H2AZ2, HAAO, HACL1, HAGH, HAPSTR1, HBP1, HCFC1R1, HCN2, HDAC4, HDAC9, HDGFL1, HDGFL2, HES1, HEXB, HEXIM1, HHAT, HIF1A, HINFP, HIVEP1, HIVEP3, HK1, HLA-DQA1, HLA-DRB5, HMGA2, HMGCS1, HNMT, HNRNPC, HNRNPD, HNRNPF, HNRNPH1, HNRNPH3, HNRNPL, HNRNPR, HNRNPUL1, HORMAD2, HOXB1, HPCAL1, HPS5, HRH1, HS3ST3A1, HS6ST1, HSF2, HSPA8, HSPA9, HYAL1, HYOU1, IBA57, ID2, IDI1, IER2, IFNAR1, IFRD1, IGDCC4, IGF1R, IGF2BP2, IGF2R, IKBKB, IL36R, ING1, INSIG1, INSL6, INSYN2A, INTS9, IPO13, IPO9, IQCK, IQGAP2, IRAK2, IRF1, IRF2BP2, IRF2BPL, IRX1, IRX3, ISG20, ISY1-RAB43, ITFG2, ITGB3, ITGB4, ITGB5, ITGB6, ITPKB, JMJD1C, JPH3, JPT1, JUN, KANSL1L, KAT6B, KAZN, KCNIP1, KCNIP2, KCNMA1, KCTD14, KDM3A, KDM4A, KDM4B, KDM4C, KDM6B, KDM8, KDR, KHDRBS1, KHSRP, KIAA0408, KIAA1549, KIAA1671, KICS2, KIF1B, KIF26B, KIF5B, KIF5C, KLF13, KLF2, KLF5, KLF6, KLF7, KLHDC4, KLHL21, KLHL22, KLHL24, KMT5C, KNDC1, KPNB1, KRAS, KRR1, KRT80, KSR1, L3MBTL1, LAMB1, LAMTOR1, LAP3, LARP1, LARP1B, LARS1, LDB1, LDLRAD3, LEMD2, LHFPL2, LIF, LIMK1, LIMS1, LIN54, LIPG, LMNA, LOC391322, LOXL4, LPXN, LRATD2, LRFN3, LRGUK, LRP1, LRP8, LRPPRC, LRRC41, LRRC42, LRRC58, LRRC75A, LRRFIP1, LRRTM3, LSM6, LSS, LTAP1, LTO1, LUC7L, LUC7L2, LURAP1L, LYRM2, LYST, M6PR, MACF1, MAD2L1, MAD2L1BP, MADCAM1, MAF, MAFG, MAFK, MAN1C1, MAP10, MAP3K14, MAP3K4, MAP4, MAP4K4, MAP7, MAPKAP1, MAST2, MAT2B, MATCAP1, MAX, MAZ, MBNL2, MBTPS2, MCCC1, MCF2L, MCF2L2, MCTP2, MDH1, ME3, MED28, MEF2C, MELTF, MEPCE, METRN, METTL27, METTL6, MEX3B, MFN2, MGA, MGAT2, MGAT5B, MICAL3, MICOS13, MID1, MIDN, MIS12, MIS18A, MLEC, MLH1, MLPH, MMADHC, MMP20, MMS19, MNT, MOGAT1, MPV17, MPV17L2, MRPL34, MRPS15, MRPS16, MRPS28, MRTFA, MSANTD3, MSANTD4, MSI2, MSL2, MTBP, MTCH2, MTFR1, MTHFD1, MTMR12, MTOR, MXD1, MXD3, MXD4, MXI1, MYEOV, MYLK, MYO1B, MYO5B, MYO9B, MYOF, MZF1, NAGK, NAIF1, NAMPT, NANP, NAPA, NARF, NASP, NAV2, NBAS, NBPF10, NCAPG2, NCKAP1, NCLN, NCOR2, NDE1, NDUFA11, NEDD1, NEK11, NEK6, NEMP1, NENF, NF1, NFE2L1, NFIX, NFKBIA, NHEJ1, NIBAN2, NKTR, NKX6-2, NLGN1, NLGN4X, NLN, NMT1, NOA1, NOAZFP, NOCT, NOL4L, NPAS3, NPB, NPC1, NPC2, NPL, NR1D1, NR1I2, NR3C2, NR4A3, NR6A1, NRL, NRP2, NRXN3, NSMCE2, NTAQ1, NTM, NTRK2, NUCLEOLIN, NUDT16L1, NXN, NXT1, OCIAD2, OGDHL, OLFML2A, OLFML2B, OPA3, OPTC, OR8D1, OS9, OSBP, OSBPL5, OSBPL9, OSMR, OTOS, P3H1, P4HA3, P4HB, PABPN1, PADI2, PAG1, PAICS, PALS1, PANX1, PAPLN, PAPPA2, PAQR8, PARD3B, PARP2, PARP3, PARS2, PATL1, PATL2, PBRM1, PC, PCBP2, PCGF1, PCLO, PCM1, PCNX4, PDCL3, PDE7B, PDK3, PDP1, PDXK, PDZRN4, PEPD, PER1, PER3, PES1, PFDN1, PFKFB3, PFKP, PGBD2, PGRMC2, PHC2, PHLDB1, PHTF2, PI4KA, PIAS4, PID1, PIEZO1, PIGT, PIGU, PIK3C2A, PILRB, PIM3, PIP4K2A, PIP4P1, PIPOX, PISD, PITPNC1, PJA2, PKD1L2, PKN2, PKNOX1, PLA2G1B, PLA2G4C, PLAU, PLAUR, PLB1, PLEKHA2, PLEKHG1, PLEKHG2, PLEKHH3, PLK2, PLTP, PLXNA1, PLXNA4, PLXND1, PMEPA1, PMF1, PMFBP1, PNPLA8, PNRC2, PODXL, POLR1A, POLR3A, POU3F2, PPARGC1A, PPM1B, PPP1R12B, PPP1R13L, PPP1R15A, PPP1R21, PPP1R3E, PPP2R1B, PPP2R2A, PPP5C, PPP6R3, PRDX5, PRDX6, PREP, PREX1, PRICKLE1, PRKAG2, PRKCE, PRKCH, PRKCSH, PRMT1, PRMT7, PRODH, PROM1, PRR5L, PRSS23, PRUNE2, PRXL2B, PSAP, PSMA5, PSMB3, PTBP1, PTCH1, PTDSS2, PTGER4, PTK2, PTPN1, PTPN23, PTPN4, PTPRE, PURB, PWWP2A, PXK, PYGB, PYGL, QDPR, QKI, QPCTL, QTRT2, RAB10, RAB11A, RAB11FIP3, RAB31, RAB38, RAB5B, RABL2A, RACK1, RAD17, RAI1, RALGDS, RALY, RAP2A, RAPGEF1, RAPGEF4, RAPGEF6, RASEF, RASSF10, RBBP6, RBM43, RBX1, RDH10, REEP3, RELL1, RFX1, RFX2, RFX8, RGS20, RGS3, RGS9BP, RHEBL1, RHOA, RIMOC1, RIN1, RIPOR3, RLBP1, RMND1, RMND5A, RNASE13, RNASEH1, RNF112, RNF13, RNF138, RNF144A, RNF182, RNF185, RNF19A, RNF216, RNF223, RNF34, RNF44, RNH1, RPA3, RPL19, RPL23A, RPLP2, RPS14, RPS19BP1, RPS2, RPS29, RPS6KA2, RPS6KA5, RPS6KC1, RPS9, RPTOR, RPUSD4, RRAGC, RRAS, RRAS2, RRM2B, RSRP1, RSU1, RTN4, RUMY1, RUMY2, RUMY4, RUNX2, RUVBL2, RYBP, S100A11, S100A2, SACS, SALL1, SAP30BP, SASH1, SATB2, SBNO1, SCAF4, SCAMP1, SCAMP3, SCAMP4, SCG2, SCLY, SDCBP, SEC22B, SEC61B, SEL1L, SEMA5A, SEPTIN9, SERTAD2, SF1, SFRP1, SGK1, SGMS1, SGSM2, SH2B3, SH2D5, SH3BP4, SH3BP5, SH3PXD2B, SH3RF2, SHH, SHROOM3, SIK1, SIK3, SIN3A, SINHCAF, SIPA1L3, SIRT2, SIVA1, SKOR1, SLC17A5, SLC19A2, SLC1A3, SLC20A1, SLC22A16, SLC25A18, SLC25A26, SLC25A36, SLC25A38, SLC25A46, SLC2A8, SLC33A1, SLC35A5, SLC35D4, SLC35E1, SLC35F1, SLC37A3, SLC3A1, SLC3A2, SLC6A6, SLC7A5, SLC9C1, SLCO3A1, SLIT2, SLX4IP, SMAD2, SMC3, SMG9, SMIM24, SMIM7, SMNDC1, SMOX, SMS, SMYD3, SNED1, SNRPC, SNTB1, SNX12, SNX16, SNX25, SNX29, SNX30, SNX9, SOCS2, SOCS5, SORBS1, SORBS2, SOX12, SOX8, SPAG7, SPAG9, SPATA13, SPATA31D1, SPEG, SPG21, SPIRE1, SPMIP3, SPNS1, SPRING1, SPRY1, SPRY2, SPRY4, SRD5A3, SREBF1, SREBF2, SREK1, SRF, SRGAP1, SRI, SRP54, SRRM1, SRSF2, SSH1, SSPN, ST13, ST3GAL5, ST7, ST8SIA5, STAP2, STARD10, STARD13, STARD9, STAT2, STAT5A, STEAP3, STIP1, STK11IP, STK17B, STK33, STK40, STMND1, STOM, STOML1, STON2, STRC, STT3A, STT3B, STUB1, STX3, STX4, STYX, SUCO, SULF1, SUN1, SUPT16H, SUV39H2, SVIL, SYNCRIP, SYNE3, SYNM, SYT14, SYTL2, TACC1, TACC3, TAF6L, TANC1, TANC2, TANGO2, TARS1, TBC1D10B, TBC1D17, TBC1D5, TBC1D9, TBCA, TBL2, TCAIM, TCEAL1, TCF7L2, TCP10L, TEAD1, TECPR1, TEDC1, TEF, TENM2, TENM4, TENT4A, TENT5A, TENT5B, TEX2, THAP11, THAP5, THAP8, THBS1, THBS4, THEMIS2, TIAM1, TIMELESS, TIMM13, TIMM17A, TIMM22, TIMM44, TIMP2, TINF2, TIPARP, TK2, TLE1, TLE3, TLN2, TM2D2, TMC7, TMCO4, TMED10, TMEM131, TMEM132B, TMEM141, TMEM168, TMEM18, TMEM186, TMEM192, TMEM217, TMEM270, TMEM52, TMEM67, TMEM87B, TMEM91, TMTC3, TNFAIP1, TNK2, TNP1, TNR, TNRC18, TNRC6B, TNS3, TOB1, TOM1, TOM1L2, TOMM20, TOP1, TP53INP2, TPP1, TRAF3IP2, TRAF7, TRAM2, TRAPPC3, TRDMT1, TRIB1, TRIM16, TRIM24, TRIM37, TRIM43B, TRIM69, TRIM8, TRIM9, TRIO, TRIP13, TRMT2A, TRPM8, TSC22D1, TSEN15, TSEN2, TSEN34, TSHZ3, TSLIG1, TSPAN12, TSPAN9, TSTD2, TTC21A, TTC7A, TTLL4, TTPAL, TUBB2B, TUBB3, TUBB4B, TXNRD1, TXNRD2, TYSND1, UBAP2, UBE2D3, UBE2E1, UBE2Q1, UBE2S, UBP1, UBR4, ULK4, UNK, UPP1, UQCC1, UQCC2, UQCC5, UQCR11, UROD, USP1, USP16, USP17L10, USP22, USP36, USP48, USP5, UTP11, UTRN, UVRAG, UVSSA, VANGL1, VAV3, VEZT, VGLL4, VILL, VIM, VMA22, VMP1, VPS11, VPS18, VPS26A, VPS26C, VPS35, VPS35L, VPS37C, VPS4B, VPS50, VTCN1, VWCE, VXN, WARS2, WBP2, WBP4, WDFY2, WDR19, WDR4, WDR6, WDR74, WEE1, WHAMM, WIPI1, WSB1, XKR9, XPA, XPO1, XXYLT1, XYLB, YIF1A, YJU2, YJU2B, YPEL5, YWHAG, YWHAQ, YWHAZ, ZBTB2, ZBTB20, ZBTB21, ZBTB26, ZBTB37, ZBTB38, ZBTB5, ZC3H15, ZC3H4, ZCCHC14, ZDHHC13, ZEB1, ZFAND3, ZFAND5, ZFAND6, ZFP36, ZFP36L1, ZFP36L2, ZG16B, ZMIZ1, ZNF219, ZNF248, ZNF254, ZNF292, ZNF362, ZNF367, ZNF395, ZNF444, ZNF469, ZNF473, ZNF503, ZNF57, ZNF608, ZNF667, ZNF697, ZNF706, ZNF768, ZNF77, ZNF771, ZNF787, ZSCAN20, ZSCAN21, ZSCAN5A, ZSWIM4, ZSWIM6, ZZZ3
Column: supp_gad.338681.120_Supplemental_Table_S3.xlsx-S3H_Peaks_wtTFE3_HA-Unnamed_11
Caption: Supplemental Material

Paper: PMC7397849 (part 5 of 10)
